Gene lists read by software from the paper's tables and supplementary files (Rummagene). Names were converted to human gene symbols, whatever the organism studied; row order is not kept.

Genes (6): AQP1, PPP1R3A, MITF, PRB1, C4B, CFB
Column: jvms-78-007.nxml--Breed
Caption: characteristics of the CaKV-positive dogs and co-infections with other enteric viruses are shown in **Table 1**  Characteristics of the CaKV positive dogs in northeast China and co-infection of CaKVs with other enteric virusesMILRBFGMSNCHPDPMSMTMCO

Paper: PMC4751110
